Paper: PMC10912034
Gene lists read by software from the paper's tables and supplementary files (Rummagene). Names were converted to human gene symbols, whatever the organism studied; row order is not kept.

Column: 41375_2023_2120_MOESM2_ESM.xlsx-Table_S5B-Table_S5B_A_summary_of_mutated_genes_reported_in_at_least_three_individual_cohorts; 41375_2023_2120_MOESM2_ESM.xlsx-Table_S6-Table_S6_Gene_mutation_frequencies_in_DLBCL_with_poor_outcomes
Genes (99): CD79B EBF1 GRHPR CDC50A FOXO1 IKZF3 H2AC17 EZH2 DTX1 TP73 ETV6 STAT3 PTEN PIK3CD SMARCA4 IKBKB BRAF MTOR BCL11A SOCS1 GNAI2 H1-3 NFKBIE CD79A BCL2 KLHL6 PIM1 CDKN2A RHOA BTG1 BCL7A POU2F2 PRDM1 H1-2 CD83 BTG2 ITPKB SPIB KMT2D FBXO11 TBL1XR1 ARID1A TLR2 CXCR4 ACTB ETS1 XPO1 LYN TP53 CD70 MYD88 STAT6 JUNB CIITA UBE2A PRKCB ATM ZFP36L1 NFKBIA MPEG1 MEF2B B2M SGK1 CARD11 BCL10 NOTCH2 BTK FAS KRAS ID3 ARID5B MAP2K1 H2AC6 SETD2 IRF4 IRF8 CCND3 SPEN H3C2 CREBBP TET2 DDX3X CD58 H1-4 KLF2 GNA13 P2RY8 S1PR2 TRAF3 TCF3 TNFRSF14 BCL6 EP300 MYC RB1 TMSB4X NOTCH1 NFKBIZ TNFAIP3

Column: 41375_2023_2120_MOESM2_ESM.xlsx-Table_S7-Unnamed_1
Genes (1523): ADARB1 CAMTA2 ANGPTL6 MMP2 LMNA SETD7 IKZF4 CDH5 NFATC2 PRICKLE3 PACSIN1 HSPA12B QPCT RNF145 DIAPH1 USP11 MYBL1 SCAF1 CCND1 RABEP1 IGFBP2 CYP27A1 CPNE5 NRGN EPOR GPR82 ATP2B4 DAPK1 RNF19A ZNF106 COL18A1 IRS1 GPRIN3 PIK3CD ALPK1 SGSH S100A9 ASAP1 TPGS1 IDS CDK6 BRWD1 PTPRC CTLA4 RASA3 B3GNT9 KCND1 PIP5K1C CD276 APLP2 PRKCH COL6A2 SLAMF8 ARPIN LCMT2 FGD6 CLCF1 TTC13 LRCH3 SNX7 HEPH SERPINF1 PDK1 WDR81 CLEC7A CLIP3 PAPLN MICAL2 KREMEN1 PLD3 PDE4D CCND2 SLC30A4 VPREB3 CPD ARAP1 CBFA2T2 NCOA2 FBLN1 RASAL3 ADGRA2 OSBPL3 IL23A RHOBTB3 DLGAP4 ENAH KLHL22 CLMP ALDH2 ZNF521 PNRC1 EML1 ACVR1B PLK2 AKAP12 ADGRE2 CERCAM LY9 SNTA1 LDLRAP1 EEIG1 PPP1R13L PITPNC1 RALGDS ARHGAP22 CAMK1 LENG8 SLC35E2B RTN2 ADAR CRTAP RAMP1 SLC37A2 ABTB2 SERPINH1 VASH1 PRDM8 DGKD TMEM119 RRAGD ASH1L ZCCHC24 MAP3K3 BCL7A ITPR1 NME1 UVRAG CFH NOL4L RNF19B TPM1 SPARC ZNRF1 VEGFC TMEM204 LRP1 PHLDA3 ABLIM1 FOSB MAML3 PHF1 FLNA DYRK2 SLC23A2 FERMT3 ITPR3 POLR2A SMARCA4 ZFAND4 MET PCYOX1 TRAT1 ZBTB4 NELL2 TNFAIP3 LXN CNN3 HTRA1 P3H3 DOCK2 ATN1 FHL2 CD3D DGKZ TGFBR1 RAP2A COBLL1 MARVELD1 GATA3 EAF2 FERMT2 IL4I1 ADTRP RNF144A CYTH1 GFPT2 ADGRL1 C1orf198 WIZ MVB12B TCF7 GADD45B ELMO2 PDGFA SLC7A11 GPR68 EPHA4 TPBG ADAMTS10 IGLL5 WLS TERF2 FMOD SNX33 PTK2 SYNGR3 MGAT5 EBPL RGS5 SH3D19 RAB35 MMP15 RHOBTB2 CCDC50 PLXNA3 SNX22 ZNF503 TIMP1 MLXIP TNK2 AEBP1 GPATCH8 BRPF3 MYCL HBEGF FMNL3 DNM1 PMEPA1 LLGL1 DDR1 RPL9 PIEZO1 PLEKHF2 TNFRSF1A TNS2 FOSL2 CD4 IRAK2 LPAR1 TMEM51 ZNF280C CBX7 THBS1 FBLN5 HSPB8 BHLHE41 SLX4 DENND5A ADCY7 CD6 PAPSS2 TEAD3 EEPD1 TNFSF14 ASB2 CPXM2 SEC14L1 RCN3 GAB3 LASP1 PDXK RAP1GAP2 MKNK2 ITGAL TOR4A MYOF CTTN ZBTB32 PAG1 CERS4 ARHGEF17 KLF12 ANKZF1 MYO1B NET1 KIDINS220 STK10 ADAMTS14 NLRC3 ACACB PTK2B TMEM176A CD3G CHST3 TBL1X CLIP2 DEF8 RUNX2 ZNF467 ZNF385A EVL KLHL24 UACA RAPGEF1 COL3A1 IER5L KCNC3 RAI1 TBC1D2B COL1A1 NCKAP1 MT1F ZDBF2 F2R MED12 PHYHD1 IER2 PPFIA1 ZNF81 IL13RA1 SEL1L3 HIP1R BHLHE40 CDK18 FBLIM1 APOE DMPK NPC1 DDX24 CLEC2D SLC12A7 NXN WDTC1 ZMAT1 SCAF4 NBEAL2 TRIM26 ASAP2 OTULIN MYLIP PFKL CD3E PDLIM7 MYO9B PHLPP1 ZFP36L2 TGIF1 ZBTB38 HDAC7 PHYH PRKCA GSE1 INMT INF2 KLF7 NRIP1 ACVR1 PLXDC1 MAST3 LCAT CX3CR1 BIRC3 CALCOCO1 EGR1 FYTTD1 KDM6B SHANK3 HDAC1 HES4 CRTC1 ANGPTL2 CCDC138 BGN GAS1 RPS21 BCAS4 SLC26A11 NID2 NATD1 SIT1 ATP9A CLEC11A SLC6A6 MYO1E HHIPL1 LMNB1 KBTBD8 VAMP1 HEATR1 TMEM176B PI4KA IL7R CSF1 XPC VDR PTMS FYN TEAD1 PLPP3 ARL4C SAP130 ZYX TRPV1 TSKU MARCKSL1 P4HA2 SUOX CPLX1 ANTXR1 MADD NBPF15 ITGA6 FAM117A PDGFRA ARHGEF1 STK40 ITPRIPL2 MACF1 ATP10D RASL11A CCR5 ANKRD52 UBASH3A AMOTL2 NT5E GJA1 MYLK PLAU SSPN UPP1 ZNF608 SLC45A3 USP9X ISLR OBSL1 RFTN1 GMFG SLC15A3 NOTCH2 ITPKB ARHGEF11 LOXL2 ALDOC FSCN1 DNMT1 GRAP2 ABHD4 KDM4C STAT5B EMILIN1 EGLN1 SAMD4B STRA6 ADGRF5 MSN NFAM1 PRR12 DOK4 FNBP1 COPZ2 CLPTM1 ACKR3 TSPAN18 OSBPL8 NKTR CCR7 RRAGA CNN2 FOXN3 ADAMTS2 ACAP3 NTNG2 SLCO2A1 RAB13 NEIL1 HMCES RIN2 ATP6V1A SOCS1 ATXN2 KIF1C MEF2D VCL SLC25A25 SMG6 LHFPL2 MICALL2 SVIL TIAM2 OSMR CYP7B1 ACTA2 SNX19 ZMIZ2 ZNF251 TNFRSF18 NOD2 PLEKHG2 ASB13 PHF2 CAMKK2 PDE3B LUM TBC1D17 CAPN1 CDH11 RPRD2 LANCL1 HACD2 ITGA1 CEP135 TLN1 ACP2 IFI30 EDNRA CD34 NCOR2 DNAJC5B ICA1 RANBP2 LMCD1 ADGRE5 SCARA3 ELF4 HIPK1 COL1A2 CALD1 KDM3A GLIS2 ROBO1 FOXO3B PTTG1IP TSPAN11 ITGAX SPN C1S PLPPR2 ADAM12 MAPDA FBLN2 SWAP70 MED13L CTC1 LTBP2 PXDC1 IGSF6 IRF2BPL RGS2 RPRD1B GPR84 TMEM127 TSPAN15 FHL3 SPTAN1 GRINA TRIB2 AGRN ITGAM DAB2 GADD45G HDAC4 FZD7 ZNF318 FPR3 STXBP1 CHPF TTYH2 TRABD EVI5L PXN ABI3 TNFRSF13C UGGT1 APOBR COL15A1 SEMA4D SH2B2 CD248 MBD6 ADAMTS4 WAS TNFRSF9 PCDHGC3 PTPRS ATP2B1 PEX5 LRRC32 VWA1 PIK3CG TGFB1I1 HAAO FKBP15 CD80 BPTF MPRIP CACNB1 CILP ZFAND3 C1orf115 HK1 CLSTN1 SFI1 RIPK1 ITK ELOVL5 CCSAP ARRDC4 TTYH3 SARDH SREBF1 BPNT1 HAPLN3 IL11RA TNFRSF13B IGFBP7 SLC2A6 RGS3 AMPD3 TAOK2 MT1X USP6NL TULP4 SMAD7 OSM AFF3 TIAM1 SLCO3A1 CADM1 BCL11B PPP1R18 CXCR3 SMPD3 BCAR1 SOX18 CABLES2 SATB1 ANKFY1 MYO18A ITSN2 PPP1R13B ZSWIM4 RECK ZNF672 FAM53B SUB1 CRISPLD2 BIN2 CLEC3B RAB3A IL34 KLHL6 MIER2 USP34 FMNL2 COL8A2 LIMK1 ANO8 FGD5 FBXO11 UQCC5 COL14A1 TIMP3 FOXP1 AGO1 SLC6A16 CCL5 SHISA4 CPEB4 TRAPPC9 TBC1D4 PLBD1 SIRPG OLFML2B STAG3 MICAL1 SYNPO TRERF1 RNF122 KCTD11 NCOA1 LPP RELT SYVN1 CSAD HIF1A INSR SEMA6B CD27 RAVER1 PRRC2B CABIN1 FNDC3B RHBDF2 CCDC71L FXR2 PLXNA1 CD72 SHTN1 MXRA5 MTX3 PALLD HDAC5 KDM1B FAT1 SSH1 A2M NACC2 ERRFI1 SLC35D1 BMP1 SMARCC2 SNRNP200 SH3PXD2B THBS2 SYT11 PRRC2A RELL1 MREG HEG1 TTLL3 BRI3BP WEE1 SCARB1 LIX1L DPYSL2 A4GALT KEL GBF1 STAT2 RAB11FIP4 ENPP2 ACTN1 CDC42BPB SH3RF3 SMPD1 DIP2C EHD2 TNFRSF4 CTHRC1 TMEM47 GLIPR1 DYNC1LI2 PLIN3 CSF2RA CPNE3 FAM107B IZUMO4 NRP2 EPAS1 RAB3GAP2 COL5A3 MOB3A BMP8A CSNK1G2 SBNO2 LMO7 CD247 TMC6 HSD17B14 SRC SSTR2 CDC42EP1 VCPKMT P2RY8 PDE9A NFIX GAS6 SCD5 RPS29 SORL1 DENND3 TESC GNA13 ADGRG1 PASK CD83 TASL TMOD2 LPIN1 USP30 EEF1B2 GPNMB NR4A1 SEC14L2 SIRPB1 TMEM123 THBD LAMB2 SOWAHD UBE4A TAF1 ABCA3 TNFRSF12A THY1 KLHL5 PPP6R1 PRPSAP2 TAGLN UTRN CYBB TMEM229B NRIP2 FKBP9 CYP2S1 ATXN1 CD84 ZFYVE28 GIGYF2 PPM1N NF1 FZD1 PHLDB1 TNKS ABR FNDC1 COL6A1 ADRB2 SAMD4A ATG16L2 SNX29 IL3RA SAMD3 SPSB1 NES TNFRSF11B RNASE6 AUTS2 DPP9 PPARD SLC12A4 BMP7 EVC ST8SIA1 COG2 CALCRL SGCB MTCL2 SPPL2B ZNFX1 FAS PLBD2 CUX1 AGFG1 TOM1L2 MAP4K4 CCDC126 SLC12A8 SH3PXD2A LOXL1 C11orf96 KLF10 PALD1 CD81 RRAS2 LAMA4 PRKCQ CCND3 TXK JUNB LSP1 HEY1 PTGS1 JAG2 PRPF8 PIAS3 IL2RB WDR91 NOTCH1 LIMS1 VNN2 ITGAV STK17B P2RY10 SLFN5 KIF3A RARRES2 ANTXR2 GPR153 NEK6 ZNF618 JAML DOT1L COL16A1 CYTH3 CSF3R GDPD5 TBC1D10B FAM110A IL32 GIMAP6 TMEM131 CD2 LIMD1 SNED1 SHC1 MYADM CYB5R2 FUBP3 GATAD2B CDK14 TRIM62 LDHB FADS3 PLD2 CTPS2 KLC2 PLS3 GAL3ST4 EIF2AK3 LGI2 DCN CHD6 CHD3 CEBPA RORA ABCA1 TC2N NR3C1 RCAN3 CD28 PDK3 SCARF2 PIK3R1 FBXO32 SOS1 ARHGAP33 ZHX3 ZBTB46 CDK19 CLASP1 SDCCAG8 CHSY1 ABCC3 DLL4 SOX4 KAT6B JUP AKT1S1 DIP2A RASGEF1B CBX6 MYO1F RPSA TSTD2 TVP23A SPATS2 ERP44 NAPSA VGLL4 DUSP16 PLAUR LTBP1 PIP4K2A LAMP3 TP53INP1 INPP5A MFSD12 CYGB NT5DC2 SUN2 ESAM GCSAM NID1 CD93 AHDC1 POFUT4 CLEC14A GSDMB MYL9 VASN ZMIZ1 CSTF2 KCTD13 HCFC1 CEBPB PLXNB2 VASP PNKD PARP1 FURIN C5AR1 CCDC92 PDE8B MVP WIPF1 HOPX MRAS SYNE1 PRRT3 TBC1D2 TRAF1 C1R SYDE1 RPS3A MYH9 SEMA5A SHROOM1 GEM CDK17 KDM5C CUL3 RCOR1 TNFRSF8 TYMP TMCC2 NEURL1B ETV7 SH3KBP1 MCM3AP CRMP1 ABI3BP DIXDC1 VCAN B4GALT5 LIMA1 KDM7A ANOS1 CSF1R CTSD RDH10 PTGIR TIGIT TMEM163 MRC2 ITGB5 ADGRG5 ACAP1 TGFBI POGZ L1CAM SIGIRR TMC8 SULT1C2 FOXK1 AOC3 HELZ2 MDC1 PMP22 SLC25A42 AKNA ITGB7 LILRB4 PDLIM1 ADD3 EBF1 DMWD GAA FRMD6 LPAR2 DOCK9 MFAP4 SPHK1 SIK2 KIF21B SPECC1 ABCA2 CREM PCOLCE HABP4 NCK2 SLA PPME1 TTC7A EOMES SELP PLXND1 PRELP KIAA0930 PCED1B PPIP5K1 CSF2RB PTAFR PPFIBP1 CNNM4 MAML1 NCKAP5L LYST MFGE8 RARRES1 COL4A2 GRAMD1C FLNB MEIS3 KIAA1755 TIMP2 HS2ST1 USP22 LAMB1 MFHAS1 ROCK2 TPMT RPL30 FBN1 CLN6 FGFRL1 MAP1S PSIP1 MAP1LC3C IGFBP3 LYL1 ARHGEF18 PIK3R6 ANXA1 MAP1A NRBP2 NCS1 EHHADH MDM4 TPST1 PCNT FABP5 GRAMD1A CLIP1 MME EHBP1L1 EBF4 RASSF4 ARHGAP23 OLFML1 SH3RF1 INPPL1 MEGF6 DTX1 DCAF5 FAM50B RELB PODXL ZNF703 TOB2 RABGGTA GPR176 NPDC1 SUGP2 TANC1 ABHD12 MED15 MCAM CTSK TGM2 PPIL2 LCK DUSP4 PTGES CSRNP1 DKK3 EYA3 RUFY3 MMP14 LCP2 FNIP2 IKBKE AAK1 BCL9L PGBD2 SUSD6 LRIG1 PDGFB SAV1 FAM168A IFFO2 ITGB2 TACC1 PTK7 IL21R ZSWIM8 ARHGAP24 BPGM TOX MAP2K1 ATP2A2 CYP27B1 MYH11 TGFB3 SIPA1 SEMA4A RNF44 RPS15A FRZB SMAD3 ADAMTSL2 PIK3IP1 POU6F1 CCDC102A SOD3 BTLA EFEMP1 STK11IP MAPK8IP3 NOTCH3 MGAT4A GSTA4 FGF7 SELPLG MYO9A AASS RPL24 PON2 MAN1C1 AP1B1 SLC8B1 PPP1R12B SFXN3 PEA15 IDUA APLNR FN1 C3 NEO1 CEP131 PDGFC CLEC17A SIRAL2 KCNN3 PACS2 CABLES1 HUWE1 PACS1 HIP1 PHF8 GGT5 CLIC4 TSTD1 GOLGA2 CD52 SERINC5 SREBF2 PTP4A3 MEF2C RGS1 CD5 MAFB BCL2 GAS7 NLGN2 KCNAB3 ZCCHC7 KIF26B EP300 CHST11 RASGRP4 STK17A NUGGC QPRT COL5A1 COL4A1 FAM3C GFOD1 TPCN2 PLEC KMT2D CLCN7 SYNPO2 MSC BMAL1 HECTD4 TRIM8 BASP1 AFF4 NUMBL PLEKHA4 CD96 EPB41 ADCY9 STX11 PLOD2 MYO1G SLC39A13 SPATC1L FRY ICAM1 TFE3 MTERF4 POLR3G ATP10A MAP10 GDI1 REL VSIG1 MILR1 SPI1 PDLIM4 SPOCK2 SMOC2 SMCR8 IL6R VASH2 CMSS1 ARHGAP42 ABCD1 MAP2K2 ZBTB43 ARID5A TNFAIP2 PRKCD IL1R1 STS P2RX7 POMGNT2 KMT2A TNRC18 MYH10 ZNF384 GOLGA3 HOXB2 RBFOX2 BMP2K CYB5R3 SIRPB2 SYBU ID2 CUEDC1 SLCO2B1 PLCL1 CD9 RAPGEF5 HS3ST3A1 KDM2B DNAJC10 SOCS3 SLC12A2 COL5A2 CEP85L ADRA2A FCHO1 GRAMD4 RBBP9 SDC4 CEMIP SPRED2 SLC41A1 WWTR1 BATF MINK1 MMP9 STAP1 CIITA RCAN2 FKBP10 OLFML3 MXRA8 RGS16 FSTL1 NCALD CLSTN3 BLNK KDM4B IER3 MTR USP20 NFKB2 ENO2 FAM171A1 H6PD TSPAN14 COL12A1 RFX1 PLEK ARSB EPB41L2 STAC3 SLC38A5 KDR PRKD2 TIPE1 TPCN1 SDK1 PPP1R3F CYTH4 SKI SLC16A3 ZFP36L1 KANK2 TNS1 SPEN GMIP SSBP3 SLAMF1 TMED8 ATP8A1 CMPK2 TSHZ2 CD40 MSRB3 ZZEF1 KLC1 MIDN ASAP3 PDGFRB FOXP4 BTN2A2 TGOLN2 SLC16A13 ACO2 KANSL3 PRSS23 TTC9 FGFR1 PAM C1QTNF1 GPR137B CIC KCNMA1 ILDR1 RTN1 RARB GAS2L1 HIC1 ITGA5 PTGFRN FCRL3 PRRX1 BTNL9 NSD1 ARHGEF2 ENG EFEMP2 PRKAB1 SPECC1L MCC BCOR MPDZ MAST2 DOCK1 STAT4 ANKH B4GALT2 GABPB2 CRIP2 ZCCHC14 CRIM1 ACTN4 ZNF335 HSPG2 PLXDC2 AZIN2 DNAH1 SGK1 DUSP10 HERC1 R3HDM2 NLRP1 TCF3 S1PR2 PDGFD PBX4 PNOC PIKFYVE BCL2L1 LY75 PTPRM FAM20C PFKFB3 CD7 PIK3C2B KCTD7 DOCK4 ABHD8 GIMAP1 JADE3 UNC5B LSR MTA1 SCARF1 AMH EGR2 MYO1C TLCD1 KSR1 PCGF2 SBF1 SDC2 MTA3 USP49 HGSNAT NNMT ATP8B2 JAK3 NUMA1 GBP4 ZNF511 PKD1 PKD2 LMO2 RPL39 FLII GPX8 GSN BCL6 PLCB2 FAM219A MSH6 PARVA KCNE4 COCH DDR2 CAB39 METRNL TES CCDC80 PLA2G6 CS RAI2 PDPN IL12RB1 CGNL1 ATXN2L RASGRP1 PLCG1 LTBP3 YAP1 ZBTB8A SCIMP CYP1B1 ANKRD13A IFFO1 FOXP3 PARP3 MAF DPYSL3 PDLIM3 MAP4K2 C1QTNF6 TFEC SLC2A3 TUSC1 GPR132 VPS37C SSBP2 MEX3D RFX2 KIF3B ZNF185 MLLT6 USP12 SIRPA TNFRSF25 OXER1 GCNT1 MEF2B COL6A3 ATG9A SULF1 EPS15

Column: 41375_2023_2120_MOESM2_ESM.xlsx-Table_S7-Unnamed_8
Genes (957): TSC22D3 QPCT MYO1E MRPS2 RAI14 EME1 IL18 TIMP3 EML1 ITGB2 PALS1 CSRP1 ZNF236 LMNA ITK CAPG RERE ASNSD1 CRTAP PRPSAP2 ADD3 SNX7 TRIP13 PTTG1IP CLIP3 PLXDC2 COQ3 TNFRSF9 CD40 ADAT2 PTPRF NT5DC3 RARRES1 PUS1 NQO1 FBLN1 GLCCI1 RUNX2 BCL11B CYP2S1 LTBP2 TIAM2 ABCA3 TIAM1 OLFML1 PARG GEM USP13 RMND5A IL3RA SLC12A8 TES NT5E NKG7 SULF2 DPYSL3 ISG20L2 TRAP1 PIK3R5 UBD ZYX TTC9 AGPAT5 RFTN1 PAPSS2 TNFRSF13C SETDB1 DBF4B THY1 MACROD1 PRDM1 KIF21A DCN EXOSC2 SIRT2 WDR36 PPWD1 RECQL4 PLEKHG3 MXRA8 KLRD1 DAB2 S100A10 SH3KBP1 ETF1 NHERF1 CPAP ITGA5 AFAP1 PTDSS2 TTC39B ZFTRAF1 TM7SF2 LYZ NEDD9 ASF1A FOS BEND4 WDR59 TMEM98 KEL ZMYND19 VASH1 ZNF671 LONP1 ZNF185 FBXO45 VTA1 CISD1 TBX2 POLR2C TFEC SERPINF1 EIF2S2 MXRA5 MARCKSL1 DDX54 PPIL4 TSEN34 EGR1 ARHGAP22 YPEL1 TIMM44 ETV7 RHOJ HSPB1 S100A16 BCL2A1 GPT2 GCLM SLC25A23 SYDE1 KSR1 TEAD1 PCDHGC3 BCCIP RASGRP1 ADAMDEC1 BRI3 ZNF341 ODC1 ZNF275 RSPO3 AFAP1L2 EMP1 DPM3 ID2 GAS6 ADAMTS1 SGCE SERPINB1 CTSK AEBP1 APP NUDCD1 PTGS1 MGAT4A SMC4 FAM161A ARHGEF10 FRMD6 POLR2D DHTKD1 PPFIBP1 CUL3 H6PD MAP2K7 KCTD12 CD4 SNX8 CCNE1 CENPE ENG ANKRD46 MRPL42 EFEMP1 TMEM141 LCK LAMB2 SEMA7A APOC2 CS EGR3 FBXO6 LRP5 SLC45A3 SLAMF8 ZNF197 MYLK TGFBI ITFG2 FAM20C NAT14 CD96 COL6A1 SELL TIGIT PDPN RGS1 HAX1 TJP1 GNAQ ZNF773 ZNF646 KIF2A CLEC7A PTGDS LIMA1 CCDC86 CSNK2A1 NOL12 CCDC112 TMEM51 IL2RG PDE8B MMP2 PPP3CA ACOT4 TTF2 MTPAP BGN MSC PTGES WDR35 FKBP9 BMP1 VWA5A CGNL1 CSF3R CYP26B1 ANXA1 FZD3 ARRB1 TNC PLS3 CR2 RGS12 C3 PLAGL2 ASB13 ZNF551 S1PR2 IL7R SLC35A5 MIER2 ZNF510 ZNF521 IRAK1BP1 GPR137B APOC1 C1QC OSM C1R COX6B2 TBC1D2 DZIP1 RNF19B SLC38A1 F3 MRPL4 FRMD4A CDC25A PTPN14 DRG1 SLC17A9 RPL9 RPRD2 RBM26 NDN ARHGAP21 DUSP1 DUSP10 RNPEP MYO1B RBM12B CD58 PLEK DUS1L C5AR1 FKBP10 LARP4B GRPEL1 SARDH EGLN3 GPR132 FBN1 USP14 SIT1 LUM PIR PDLIM3 PFKP TBC1D24 KCNE4 GEMIN7 UNC5B TMEM177 DNAJC7 SPRYD3 YAP1 PHLDA1 PSMB7 EHBP1 ZNF10 SKAP2 PTRH2 DENND1A CR1 ZFYVE28 ENO3 SAFB SMPD1 STRA6 SLC40A1 SPOCK2 C1S ATG7 MKRN1 CD72 AHR ABCC3 IL4I1 OLFML2B ELL2 SNX33 CYBRD1 PDGFRB HMG20A NCOR2 SCCPDH FXYD6 L2HGDH TRAF6 RASL11A TNF STAT3 PTAFR MMACHC CRIM1 MYC MAPK12 ALDH2 CCT5 CD8A CD28 CARD9 GIMAP7 SQSTM1 GLIS2 SCML1 STIM2 MREG DDHD2 RPRD1A MTRF1L CD300LF CSF2RA SLAMF1 TUBGCP4 ZNF577 LAMB1 EFEMP2 CEP68 SPARC MITF RAB13 SLCO2A1 ST6GALNAC4 DNASE2 DAPK3 ZNF605 CRIP2 PNPT1 FSCN1 LOX EARS2 CD83 PLAU DDX52 PAPLN GSR LITAF TGM2 MRC2 TSPO BIN2 PFKFB3 PHLDA3 MAP3K6 ARRDC4 SUPT3H PDSS1 F5 CBX4 IL21R CCL5 RHOG GPR153 S100A6 SERPINH1 NDRG1 RSU1 NEK6 ABHD10 UCK2 SLC8A1 GAB1 CFH SLC15A3 ZNF426 CIITA SLC19A1 BMAL1 TCF3 CDC42EP5 PEG10 TTC38 PLD2 OSBPL11 LPAR1 SFXN3 CD3G LST1 NUDT21 HES4 CAPN5 ZFP82 GAS1 DCBLD1 LRRC40 ACTN1 TBC1D16 TERT THBS2 CDC42SE1 TRIM47 LAMP3 SLC41A2 FNDC1 CRNKL1 CHKA LRP3 PDE4D FGD5 LTA KRI1 JAG1 EPAS1 RASAL2 HSP90AA1 ZNF45 CHN1 AVPI1 HS3ST3A1 PDLIM4 FN1 TBL3 CEBPA ZNF383 CHCHD10 GLIPR2 MFGE8 RHOB RTN3 EEIG1 SERPINE1 COL5A1 TC2N SLC1A3 MRPS33 FASTKD2 TTC21A ZCCHC3 FNDC3B CD7 ACOT11 DBNDD2 LAMA4 FMNL3 CEP152 ELK3 COL8A2 EMILIN1 PRRG4 CYP7B1 CTBP1 COBLL1 ETV4 XPO5 RNF40 TMEM38A SSPN SH3BGRL3 GDPD5 ALDH1A3 ALDH18A1 PPIC CCPG1 UPF2 CD3E GLIPR1 LIMS1 TRAF1 RPS5 PTK7 NOMO1 XRCC3 CYP27B1 TMEM39B PRKAG2 POLG2 LIG4 NFATC2 CYC1 LRRC34 CD274 SPRED1 RAP1B NRIP1 TXNL4B GADD45G FANCF PBX1 FTH1 CCDC57 ZFP30 WDR89 SCARA3 NRIP3 RCE1 CD248 IGFBP7 LCP2 KLHL17 LRRC8C DCLRE1B COL16A1 PTK2 CXCR6 TTC17 SGK1 LY75 LMO2 CDC6 LAT GAS2L1 HES1 CST3 TIGD2 NUBP2 IL2RB RRAS VPS37C ZNF576 NANP WASL DCBLD2 CUEDC1 ST8SIA1 KCNQ5 SKI NUPR1 ARSK TRIP10 MYL9 PPP2R2B RNPS1 PLCXD1 GPR82 CSF2RB NACC2 ZBED5 IL18R1 DNM1 RORA SEMA4D RAB11FIP2 IPO5 GSTM3 HAPLN3 CMTM4 ANTXR1 MRPL12 IRAK2 C1RL ITGAM TSPAN11 ASAP3 LMCD1 COPZ2 CRABP2 SLC22A23 TSHZ3 RHBDF1 SCPEP1 ZNF766 EIF3B SV2A LYRM2 PHLDB1 CSTA TSPAN33 KIAA0513 S100A4 TIMM8A P2RY13 RNF13 ETFA VASN ITGAV FUZ RTN1 FOSB SEMA4A NTHL1 TMEM164 CD3D KCTD11 RAB5B MRO CXCL13 EGFR SOCS3 CTLA4 STX11 ZWINT ANKRD36B ZNF706 ACVRL1 DIDO1 PRRX1 ZNF382 DST SH3RF1 SOX12 SLC7A11 VIM NRP2 CTSH POLR3G ANGPTL2 SLAIN1 CTTNBP2NL ZNF639 PVR PLOD2 SMAD7 DUSP3 MFAP4 CDC42EP1 ARHGAP15 MMAB TGS1 PRC1 TSPAN18 ADRA2A PBX4 HECW2 KNTC1 FBP1 PRSS23 ZNF385A CRY1 RARRES2 IGFBP6 CASZ1 TULP3 RPL28 BCL3 CSGALNACT1 PAXIP1 CILP PARVG EVC MRPL43 CTNND1 LSM7 HIF1A CAPN3 UGP2 E2F7 SAP18 SYT11 CENPO NINJ2 LHFPL2 COL15A1 SMARCA1 CTHRC1 COL6A3 PRKCQ LIPE NUP35 ZNF587 TSC22D1 HEPH C1QTNF1 FCGR2B RAB27A RBM3 COL1A2 ACYP2 FMOD CREB3L4 ZNF417 FPR1 GFPT2 FBLN7 CLEC4A EDNRA LTB PDE4DIP SLC6A16 SLC35E1 TRIM39 ALKBH2 GJA1 ZNF235 CSTB BMP2K CAB39L CKAP2 AP1S1 PUSL1 GBGT1 AGAP3 SEMA4B FAM186B CD2 MMP9 GNA15 ANKRD13B ZNF584 NOB1 GLCE ZNF280B TNFRSF21 ITGAX TAF1A REC8 ZNF74 GPX8 CISD2 IER3 POLR1B GDF11 DPYD NNMT FOSL2 SPHK1 COX6A1 CLIC2 DOCK1 MRPL23 ZNF350 PTGFRN SLC4A8 CHST10 ZNF394 SRGAP1 ANTXR2 SETD1A GSTP1 DNAJB9 TYMP PPM1M CD99 FKBP4 PDK3 PLD1 KYNU TMUB2 CCDC124 NOTCH3 MAP6D1 AKAP1 STAG3 SH3PXD2B WASF1 SELPLG TIMP2 FOXK2 TOP1MT PTMS GIMAP1 PITPNM2 TMEM119 UCKL1 UMPS SULF1 CCDC80 CALD1 GZMK RASAL1 TPM1 GTF2A2 ISLR RNF11 SERHL2 PIGP LGALS3 ABCF3 CKS2 METTL3 RPS10 SNAI2 MCC ANXA7 PLXNA1 UPF1 DNAJC5B TMEM176B WDR12 RCAN3 NLGN2 FBXO32 ZNF507 FPR3 RPL22 LPCAT2 OSMR XPO4 GPATCH1 COL5A2 RNMT CNRIP1 IL1R1 PIP5K1A SERPINB9 COL5A3 ZSWIM4 YTHDF2 SGPL1 PPAT A4GALT ZNF574 TLK2 TCF7 FAT1 ACACA CFL2 DPT RASA3 RPL36 IGFBP2 TNFRSF11B ZNF761 MEGF6 LXN STAT4 RAVER2 CACYBP ABI3BP UBA52 CSRP2 TAPT1 FAS EBAG9 TCEAL8 BCAS4 MORC2 RGS2 TBC1D1 COL1A1 TIMP1 ATXN1 ADAMTS4 CLIC4 MAZ ZNF107 TAX1BP3 EOMES PLAUR SIGLEC1 CPXM2 ZNF280D RPL34 SDHA MYOF POLR3D NOTCH2 S1PR3 RIN2 RIMKLB SMOX BEND3 PLA2G7 EXO1 MYO1F CDH23 KLHL22 CMKLR1 TWIST1 MPV17 SPSB1 ZKSCAN2 NCOA6 PLEKHM1 CD6 MRPL20 COL3A1 SLFN5 LGI2 DAZAP1 SPRY1 POLDIP2 GOPC PCOLCE DSC2 PITPNC1 LRPPRC IFT38 PLCL1 HTRA1 DENND3 FGF11 THAP1 TGFB3 CDKN2C ANGPT2 TNFAIP3 PLD6 BCAR3 CYCS TMEM163 RAB34 PLEKHF1 STXBP5 PARVB ZNF696 OPHN1 ALG3 CYP27A1 HEBP1 NAV1 FBXO9 SNRPD2 IFI27L2 CARD6 TSKU ZNF503 DBN1 TMEM86A PRR22 RPL31 ZNF500 SLC16A3 TADA3 IL32 FXR1 CLSTN3 ATP6AP1 MAF CDC42EP4 TPM4 G0S2 SLC27A3

Column: 41375_2023_2120_MOESM2_ESM.xlsx-Table_S7-Unnamed_13
Genes (372): OSMR LMNA KCNE4 RUNX2 GFPT2 CD7 MXRA8 CD248 SEMA4A VPS37C IL7R ANXA1 TCF7 STAT4 EMILIN1 MXRA5 TIAM2 TSKU BMP1 CYP7B1 TES GEM LIMA1 HAPLN3 RIN2 DPYSL3 MMP2 GAS2L1 STRA6 ISLR CD6 CD28 FGD5 SLC6A16 MFGE8 SLC45A3 MGAT4A RTN1 SARDH LUM ASB13 MEGF6 CYP27B1 CYP27A1 GPR153 SNX33 FNDC3B KSR1 PTGS1 DAB2 RARRES2 RASA3 SIT1 STX11 BMAL1 PTAFR VASH1 TNFRSF9 SLC7A11 PLAUR LY75 RPRD2 CD4 ID2 COL5A1 FBN1 GPX8 GLIPR1 DUSP10 PHLDA3 DENND3 HES4 MFAP4 ASAP3 PRRX1 SLFN5 MYO1E PLOD2 GLIS2 IL32 ABI3BP FPR3 SH3PXD2B ANTXR2 CD2 ZFYVE28 TGFB3 PLS3 BIN2 DNM1 RCAN3 ITGAX PTGES NT5E NACC2 GAS1 BCL11B SOCS3 COL15A1 SLAMF1 CTHRC1 PLD2 OSM STAG3 RGS1 THBS2 TIMP1 LAMB2 COL6A3 A4GALT LHFPL2 RFTN1 FMNL3 SH3RF1 ZNF185 ANGPTL2 RASL11A TGFBI LMCD1 RASGRP1 CIITA CD3D PCDHGC3 MYO1B MRC2 ENG CD3G IL2RB FAT1 NFATC2 TNFRSF11B FSCN1 TC2N SKI VASN MCC LIMS1 ITGAM NOTCH2 COL5A2 SGK1 CCDC80 EFEMP2 SYDE1 EEIG1 NRP2 SMAD7 MMP9 CD72 RORA TPM1 ANTXR1 PHLDB1 LTBP2 GDPD5 GPR132 ZNF503 EGR1 GPR137B EVC GPR82 ZNF385A COL16A1 SPARC IL3RA DNAJC5B PCOLCE NEK6 SPHK1 TFEC SYT11 SLC16A3 COL8A2 ST8SIA1 SLC15A3 NLGN2 H6PD TCF3 ALDH2 LCK GJA1 ZNF521 CRTAP RGS2 TSPAN11 CD96 COL6A1 MREG C3 CCL5 KCTD11 TIMP2 FN1 FOSB ABCC3 ADD3 LXN PFKFB3 CYP2S1 ADAMTS4 PLEK DCN ARRDC4 OLFML2B FRMD6 TGM2 ITGB2 LAMB1 CDC42EP1 ARHGAP22 PLXDC2 COBLL1 PTTG1IP MYOF FBLN1 PDE4D TIAM1 SPOCK2 MSC SERPINF1 MIER2 CEBPA SLCO2A1 COL1A1 HTRA1 SEMA4D C5AR1 TTC9 RAB13 TSPAN18 ITGA5 PAPLN EML1 IGFBP7 CLSTN3 CRIM1 THY1 CILP NNMT LCP2 SSPN KEL PRSS23 TIMP3 CLEC7A YAP1 CTLA4 TBC1D2 PPFIBP1 COL5A3 SELPLG BMP2K MARCKSL1 IER3 RPL9 IL4I1 TYMP PAPSS2 SLAMF8 FKBP10 CD83 ZYX TEAD1 MYO1F IL1R1 PTK2 RARRES1 ACTN1 CTSK PDE8B PDGFRB CS RNF19B SMPD1 BGN MYL9 TMEM176B CD3E ADRA2A COPZ2 PDLIM4 TIGIT HS3ST3A1 SPSB1 GADD45G MAF PITPNC1 SCARA3 PBX4 ZSWIM4 GIMAP1 SH3KBP1 MYLK LAMP3 PLXNA1 UNC5B OLFML1 PDK3 TNFAIP3 EPAS1 PRPSAP2 CUEDC1 CUL3 CD40 PLCL1 LPAR1 NRIP1 CFH EOMES ETV7 PTK7 C1R IRAK2 TMEM51 NOTCH3 BCAS4 SFXN3 CPXM2 FKBP9 CSF2RB SERPINH1 LGI2 ITK POLR3G HEPH FBXO32 HIF1A DOCK1 C1S KLHL22 IL21R COL3A1 PRKCQ TMEM163 QPCT PDLIM3 SLC12A8 PLAU CRIP2 AEBP1 ITGAV CGNL1 SULF1 CALD1 FNDC1 CLIP3 FMOD CSF3R TNFRSF13C CSF2RA ABCA3 FOSL2 CLIC4 IGFBP2 ATXN1 FAS NCOR2 SNX7 PTGFRN LMO2 EFEMP1 TMEM119 EDNRA FAM20C TRAF1 PTMS S1PR2 COL1A2 GAS6 PDPN C1QTNF1 LAMA4

Column: 41375_2023_2120_MOESM2_ESM.xlsx-Table_S8-Table_S8_The_242_overlapping_genes_between_the_656_prognostic_genes_and_the_372_DEGs
Genes (242): ADRA2A CYP2S1 A4GALT CTLA4 YAP1 BCAS4 PLOD2 CDC42EP1 MMP9 PCOLCE CSF2RA MMP2 LMCD1 EMILIN1 SH3KBP1 RASL11A RARRES2 GAS2L1 EGR1 ALDH2 ITK RASA3 TGM2 SYDE1 TNFRSF13C C1QTNF1 SLFN5 AEBP1 SNX33 ASB13 PITPNC1 NNMT RGS2 TMEM119 LHFPL2 LMNA RUNX2 GAS1 TSPAN18 LMO2 TIMP1 SPHK1 MYLK HIF1A IL1R1 GLIS2 GFPT2 TMEM51 PDLIM3 CD2 CFH CCDC80 TSKU PTK7 STX11 NCOR2 LUM CRTAP MYO1B MFAP4 EFEMP1 TFEC PLAU FBXO32 FPR3 COL8A2 LGI2 SEMA4A CUEDC1 C1R ENG COL5A2 FAM20C HAPLN3 ITGAV FBN1 PCDHGC3 PLEK C3 PRSS23 CLSTN3 SERPINF1 PAPLN CYP7B1 COL3A1 SLAMF1 PLAUR CD3D IL4I1 DPYSL3 SPSB1 PDGFRB TNFRSF11B GPR153 RCAN3 GPR137B MXRA8 CD28 TNFRSF9 PTGS1 ISLR LAMP3 CCL5 FSCN1 TPM1 PTK2 LIMA1 IL2RB S1PR2 ITGAM TBC1D2 COL16A1 PTGES BGN IL21R TGFB3 LY75 UNC5B SFXN3 CSF2RB SH3PXD2B DUSP10 TC2N KCTD11 COL5A1 FAS SH3RF1 LCP2 CD3E PAPSS2 LCK TMEM176B CTSK LPAR1 FOSL2 CD72 CTHRC1 LTBP2 COL6A1 ETV7 THY1 ANTXR1 TCF7 LXN ABCC3 GIMAP1 FMNL3 ANXA1 ITGA5 CALD1 GPR132 PRKCQ RTN1 MYO1E EEIG1 HTRA1 COL6A3 ANGPTL2 NT5E TTC9 SLAMF8 CIITA TGFBI OSMR ZYX NEK6 PFKFB3 MRC2 VASN KCNE4 CPXM2 SMAD7 PDPN MXRA5 PTAFR ARRDC4 SLC12A8 PRRX1 MFGE8 CILP CD6 SULF1 ITGB2 NRIP1 COL1A1 IL32 DNAJC5B CD248 FMOD DENND3 GADD45G POLR3G THBS2 SERPINH1 BMP1 STAG3 RFTN1 NOTCH2 GDPD5 MYL9 TIMP3 SGK1 SPOCK2 SCARA3 PLS3 MGAT4A PBX4 LAMB1 QPCT LAMB2 ABI3BP CEBPA FBLN1 COL15A1 SNX7 RGS1 CYP27B1 GJA1 BCL11B PDK3 CD7 GLIPR1 MREG PDLIM4 MYOF RASGRP1 IGFBP2 DCN COL1A2 IL7R TMEM163 LAMA4 FNDC1 GEM MARCKSL1 ITGAX NFATC2 H6PD CD3G PLXNA1 FRMD6 MSC

Column: 41375_2023_2120_MOESM2_ESM.xlsx-Table_S9-Table_S9_The_coefficient_factor_of_individual_genes_contributing_to_the_calculation_of_24-gene_expression_score
Genes (24): TNFRSF13C FAS SULF1 CD3E DUSP10 RCAN3 TMEM163 CPXM2 LY75 LMO2 ANXA1 PLAU SH3RF1 TCF7 SGK1 MREG EGR1 RFTN1 RGS1 CD28 ITGAX CUEDC1 CRTAP PCDHGC3
